Paper: PMC10020086
Source: Rummagene, which extracts columns of genes from supplementary tables. Genes are given as human symbols even where the study used another organism, and not in the table's order.

Column: 41388_2023_2604_MOESM12_ESM.xlsx-Table_3-Supplementary_Table_3_RNAseq_of_CWR22RV1_cells_with_downregulated_GALNT7_identified_1804_diffferentially_expressed_genes
Caption: and that GALNT7 is upregulated in prostate cancer cells in response to androgen stimulation [**1**]  Supplmentary Tables
Genes (1609): ATP5MC2, SAC3D1, GLRX, NAGA, ADRA2A, EPS8, MMAB, ARSK, USO1, TOMM5, THRA, NXPE3, ZNF287, ELL3, ZNF629, DTNA, CCND3, COX15, ZNF124, UBL7, BNIP3, NEBL, MCAM, PGAP4, ACSL1, AGR2, PFKFB4, GRM8, ZFTA, SV2A, KCNMB4, MDGA1, TMED1, CNOT2, CEP19, DNAJC22, HBE1, ACKR3, CHTF18, FMC1, LIX1L, FBXO17, KHDRBS2, GABARAPL1, CRTC1, HENMT1, RNPEP, TLE1, DOC2B, DCTN2, TATDN1, SMYD4, ZMYM1, ZNF711, DBNDD1, HELZ2, ACTB, TROAP, F2R, EPC1, WDR41, BPGM, XKR5, RASIP1, SEH1L, TMEM200B, ANXA6, TRIB2, TWF2, IFIT5, BPNT1, ACOT13, DOK6, WNT8B, CMTM4, SACK1G, C8orf82, UPF2, SLC50A1, NECTIN4, PEBP1, RPP38, LOC124900286, NELL2, SLC11A2, PPTC7, ADAM7, PLXNA1, STUB1, TIMMDC1, GLS2, TPM4, CLGN, AFG3L2, PAX1, SEPHS1, DUSP2, OR51B5, RALYL, CMTM8, MARVELD1, ING3, MYOF, CSPG5, OCEL1, DGKG, GM2A, ZNF365, SLC39A1, PDIA3, GHITM, CYB5R1, RIDA, CHGB, ATR, GYG1, APPL2, TMEM145, SLC43A3, CYP4F8, LRSAM1, GFPT1, GGH, CHRNA4, SLC7A8, SDCBP, NIPAL1, DRAP1, TUBA4A, RILPL1, APEH, POPDC1, P3H1, CNTRL, GSR, ADGRD1, DNPEP, SEC22C, SLC46A3, PDZRN4, SYPL2, TAF3, SEPTIN9, LONRF3, SART3, SMS, LPL, MRPS6, RORC, MGP, FTH1, GLA, DHRS7, RNF149, DEDD2, ARHGEF5, RARB, MRRF, YTHDF3, GJA1, GGT1, NIPSNAP1, FOLH1, MKNK2, SLC29A2, TTPA, PRR36, GABARAP, ANXA11, C1GALT1, ACAD10, SFXN3, TBC1D16, KIF1A, MMP24, CREB3L4, RAI14, JADE2, MITF, GRAMD1A, RAB2A, ADAM9, MFSD6, PIGM, ATF7, KLK3, CIAO2B, PGLYRP2, ARHGEF3, ZNF436, LRATD1, CTSZ, CD99, HDAC8, ATOH8, RAP1GDS1, NPM2, PPP1R1B, RANBP9, TRIM13, MAPKAPK2, MRS2, PCED1A, SCARB1, PSMD13, APLP1, SLC35F1, NPTX1, RHOBTB3, GLB1L, FMO4, GDNF, UTP20, NKIRAS1, NEIL2, RRAGD, B9D2, TALDO1, BORCS5, ATP2A2, PRELID3B, HRK, SETBP1, TMEM80, ARMC5, TLN1, SYCE1L, FYRD1, ARL3, MCRIP1, CDC123, SPARCL1, RO60, KIF5A, STK11IP, TEN1, ZCCHC24, SRXN1, MDGA2, DDT, AP1M2, ECI2, PKIB, SYT12, BANP, SH3YL1, RBM39, CYP1B1, CHRM1, TULP3, PTPRB, FAM162A, MDFIC, CFAP300, PSD, CCNH, EFNA3, PPP2R2C, ERO1B, TMEM9, AGRN, TMBIM1, TUBA1B, KCNT1, NFYA, ACBD7, RXYLT1, SMOC1, DDX47, MGST3, CA13, KRR1, NDUFA12, EIF4EBP2, TUG1, FXR1, HBA1, PRC1, DNAI3, PRKAB1, VAMP8, CROCC, SPIN2B, SNN, CACNA1H, PHLDB2, PRELID3A, CREBL2, ID1, GNAT2, KRT19, PLCXD2, NR4A3, CCNL1, U2AF2, PYROXD2, ZNF664, NRROS, CARNS1, GPX8, TAF1B, GPRC5C, CHEK1, BMP7, NAV1, RAB30, PLA2G7, CDK20, SYDE2, PRKACB, TMEM45B, ENOSF1, MYORG, SH3GLB1, NTN1, RBM17, SRSF9, NFKBIZ, SLC38A6, PLAA, TXNIP, PXN, TEX15, IARS2, EFNA4, MAP3K5, MCF2L, SLITRK5, ATP2B1, TDRD6, TMEM18, PGK1, PGAM5, ARHGEF37, CBR1, STOX1, TMED5, SUSD2, SGCB, ETV1, ZNF827, ANAPC13, GGPS1, GLB1L2, INMT, DSTYK, PSMA2, SSBP2, TRMT5, ZNF347, CMPK1, FA2H, SCRT1, GNG13, NDRG1, ATOSB, TSPAN5, ANTXR1, REEP5, RIPK2, RAP1B, RGS2, SOHLH2, UBE2L6, PLAUR, IGSF3, SPINK5, PALD1, CGGBP1, CBR4, LRRN1, CADPS2, PIGP, NTPCR, PSAP, ZSWIM8, AGAP2, FAM110B, TIMP3, TMEM183A, SELENOW, RUSC2, SELENOM, IFI27L1, BRINP1, DUSP6, SUV39H2, NIPA1, ATF7IP, ABCA3, CDK5, ETFDH, CPN2, KANK1, FUCA1, SMAGP, SCNN1A, PRSS50, FOXA2, CAMK2D, NUDT18, CSRNP2, NR2C1, GSTA4, RTBDN, DYNLT3, BCL7A, TMEM200C, VSIG10, SURF1, LRP10, TAF8, CLIC5, CBLL1, SARAF, CCN2, TENM2, ZNF583, PRADC1, ENC1, SLC26A1, RND3, PSENEN, FSCN2, NME1, PIEZO1, PRICKLE1, MT2A, PLIN4, NAE1, PIP4K2C, FAHD2B, MPZL1, SLC24A4, PPP1R15B, SOX11, KCNC3, KIAA1191, NAB2, PGPEP1, SLC22A17, RABGAP1, BTN3A2, NIPSNAP2, SLC37A1, CCNJ, RBMS1, EXOSC6, CYFIP2, MALT1, TSPAN13, ABCC2, MR1, SCD, ACSL4, AP2A2, SOX8, RCN1, LIMS1, SMG9, OCRL, MAGEA12, KHNYN, ARPIN, TRA2B, APBB1, PHB2, TNS4, HSD3B7, ZNF695, KAT5, FAM89A, HERPUD1, MYH15, SNRPN, ATP5PD, MRPL51, GRIN1, RER1, LHFPL6, MAP3K14, GTPBP8, TIFA, COL27A1, PLS1, CEP170, SIRT7, AKAP12, INHBA, VIPR1, BTN2A2, SNX25, MYDGF, RAB43, TBX1, ACSF2, KITLG, TMPRSS2, SUDS3, SGCE, RASA4B, ATG101, ZNG1A, DKK1, RPL41, TMED3, CRYM, PDHX, GPER1, TDG, AZGP1, PSMB4, PWP1, IL6R, SPPL3, TMED7-TICAM2, RASGRP2, PDK4, IMPACT, SUSD3, CYSTM1, DNM1L, RGL3, TGFBR2, PLA2G3, NBPF1, MGAT3, LXN, MGST1, LITAF, ESD, FAM43A, PCDHB10, TRIM36, PAQR7, CCDC80, RAD50, KIF13B, TMT1B, ZNF804A, TNFRSF21, PNPLA2, NPY, FAM111B, ARHGEF26, ARGLU1, PLPPR2, ITFG2, FMNL3, ME2, LPCAT3, ZNF148, ZFY, C12orf57, PLEKHA5, GLS, ECHDC1, PARM1, PSMD9, ADIPOR1, SDE2, MIPEP, GPR179, KDM4A, SEPTIN3, PHKB, PSMC2, CTSL, RAI2, SPATS2L, EXOC5, CCDC25, ANAPC15, RCBTB2, LIN7A, ADAMTS13, DIPK1A, KCNQ1, SCLT1, SYTL3, BORCS7, PRMT6, NKX3-1, NOTUM, NAT14, ADA, COQ10A, KLF13, UGDH, CRACR2B, KANK2, MAN1A1, FGFR1OP2, BAIAP2L1, PLPP6, SERPINE2, SQSTM1, SLC66A3, ZMAT3, SOX4, CRACD, CDCP1, STK39, VMA21, TEX19, ARL6, ZNF362, ETNK2, NLRP1, BMI1, PPP1CC, PABPC4L, MCOLN3, NMNAT2, SFSWAP, CFAP298-TCP10L, HBA2, TSPOAP1, ANXA7, HACL1, SPRY2, MRPL54, PKD1, TFCP2, KCNJ3, NHSL3, PFKP, TRMT10B, AP1S1, HIF1A, PCDHA1, YBX3, LYPLAL1, SFMBT2, CPT1A, PNRC1, CHRNA7, SLC17A7, KLHL42, HNRNPA1, FBLN7, STOML2, PRDX5, PRKD3, ATG10, RPP25, CCDC116, TOLLIP, MUC5AC, TSKU, AK4, MAP4K2, XAGE1B, NUP210, PCYOX1L, DESI2, GLRX2, SNX14, MGAT5B, RHOD, HR, NPR3, MTMR10, GCLC, ILF3, FOXJ2, CPLX1, PCF11, ST14, MRPL49, DOCK1, BEND3, TRPS1, IGFBP5, NENF, FAM216A, KCNK1, ENO2, GCNT1, TMX2, PDIA4, FMC1-LUC7L2, SLC2A6, CDK2, NACA, ADIPOR2, CDK2AP1, SURF4, IFFO1, TMEM47, JRK, APOL2, HMGCL, LRPPRC, KIF26A, EGLN1, PPME1, CAMK2N1, TBC1D20, TBX3, EXOC7, BCAR1, ASRGL1, CPLX2, DMC1, TMEM64, EPOR, RALGDS, TRPV3, RTCA, UFC1, CTSV, NWD2, RBMX, TUNAR, COL25A1, CTDSP2, PGAP1, HBP1, PARPBP, EPCAM, VCX3A, UNC5A, POU3F2, TFDP2, VAMP1, TUBB3, LEPR, DYRK3, ST3GAL1, RNF122, DIPK2A, PAQR8, TNFRSF10D, SLIT2, ATP5F1C, PA2G4, NUDT19, DDX54, CFAP221, BTD, ZMYND15, SLC35F2, PGM2, GTPBP6, SRSF5, WBP11, NPM1, PHF6, IFT57, WDR54, STAT6, STC1, MZF1, LGALSL, ESPN, NRCAM, SEMA6A, CD4, ACTRT3, ARHGAP6, RASSF3, GALK2, STAM, SMARCD1, SNRNP48, ANAPC7, SEMA6B, SLC38A3, CERS6, SEMA4A, B4GALNT3, HLX, ATOX1, KLK4, SLC18B1, CLSTN1, GAS2L3, MPC1, SF3A2, ZUP1, POMP, CCSER1, ZNF618, FAM131C, MAN2A2, F8, MYL9, PODXL, IRF6, DDX59, SLC1A3, BLVRB, GTF2H2C, BAIAP3, FTL, GSTM3, WDR3, FASTKD1, HNRNPH3, TMPO, TMEM169, EPDR1, SIGIRR, TMT1A, CDH12, UBE2K, USF2, TBC1D1, TMED10, KRT18, COX6A1, NUDT9, SARNP, WNT7B, GNPAT, HYOU1, APOLD1, PHF2, CDK8, GRPR, ZNF384, RNF8, CADM2, PLEKHH1, PCMTD1, FAM47E-STBD1, COASY, SLC2A13, BDH1, NEFL, SPTB, TCHP, TPPP, KLF9, ZNF853, AIDA, TNS3, DNASE1, CYP2U1, RAB3IP, ZNF446, PYGB, MBOAT2, CDKN1A, SREBF1, ST6GALNAC6, GSTK1, ADGRL2, PRDX1, NQO1, ITGA7, EPB41L2, PTER, KCNMA1, RIC8A, RASA4, NAP1L1, IFI30, WASHC3, TM2D2, ASCC1, CDK4, NDUFAF1, DPYSL3, CNNM3, DEAF1, CTSB, CST3, USP28, ARHGAP20, ENHO, PLTP, HSBP1L1, ELOVL2, EDARADD, ETV6, UBB, SLC25A22, SCYL2, TIPARP, KRT7, TRIM46, SNAI2, SRRM4, GPN3, ATF1, BRD3OS, DACT3, MCL1, BUD23, SRF, DDX11, TIAM1, KLC3, SELENOP, CHID1, GPR161, PPIC, CWF19L2, DGAT2, ELL2, IL17RC, KIAA0408, RAB11FIP5, CSNK1A1, TBL1X, PLEKHA6, REEP1, CMBL, MTMR2, KMT5A, GALR2, HDLBP, SCAF11, WWC2, PSTK, IQCB1, IDS, CCPG1, CRISPLD1, FZD8, TBPL1, FBLIM1, RBM19, RACGAP1, NAP1L2, TSPAN3, TTLL3, MAL2, LUM, SPRYD4, PXMP2, PAFAH1B1, CYP1A2, C2CD5, DCTPP1, PRKCD, PLCD1, SLC25A24, DBI, GMEB2, TOR1AIP2, TFB2M, HNF1A, TMEM198, BMP2, ESPL1, DNAL1, COL6A1, EMX1, RCAN2, SPIN4, SLC7A5, MRPL11, ATP6V0B, COL2A1, TRNAU1AP, TRAFD1, SOCS2, DNAJC1, APOE, NFYB, SRI, SPOCK2, TSPAN12, SNRNP35, SYNGR1, FOXA1, MXRA7, FZD5, MC1R, PRAF2, TGFA, RAB35, SNRPF, LAMC3, DPEP3, PGGHG, NME4, MPZL3, RAB12, SCG3, RFXAP, MICU3, NFKB2, BBS10, PDGFRA, GNPDA2, ZNF26, NDUFV2, CRYZ, SYT4, EXT2, MCFD2, GABPB1, BET1L, MID1IP1, RGS9, METTL25, LANCL3, TNFAIP3, CCT4, EEPD1, ARL1, PAQR6, CILP2, SCNN1D, TIMELESS, ZCCHC8, BICD1, PPP2R1B, GLDC, RAB27A, ACOT4, CCT3, ADAP2, BTNL9, DNAAF9, LZTS3, RAB6D, RGS14, LMAN1, SERPINI1, TRAPPC4, TES, COL4A3, CPT2, CBLC, GALK1, FBXW8, LYRM2, TMEM178B, NEK8, PAPSS1, NKAPD1, SWT1, MAPK10, KICS2, MTCH1, PTRHD1, TMEM98, UNC119B, USP43, GOLGA3, ARF3, RNF135, CDK5RAP2, ZNF169, ALPL, VPS16, MAP7D1, PLA2G4A, CHST10, OTUB2, LIPG, EFR3A, DUSP14, CES2, FECH, HP1BP3, TMEM106C, DENND10, NMB, RAB5B, PGD, COLEC12, CSGALNACT1, LCA5, SMARCA1, SOD1, AMOT, TNFSF15, VANGL2, GABRD, HLA-C, SSR3, CTSC, LYPLA2, CPAMD8, RRAS, MAX, C20orf96, GALNT7, KAT2B, VIL1, RPLP2, ACO1, SEPTIN2, AMHR2, PCYOX1, PCDHGC3, LGALS1, MT1E, RAB3A, POP1, DSC2, EPHA6, PITPNM1, HACD3, SLC26A4, SLC41A1, NUDT4, CLDN15, MSN, CS, PLXND1, FAM234A, SEPTIN5, KLF7, PAN2, ERP29, CRIP1, CLSTN3, PTCHD1, CTSD, PCBP2, FSTL1, TLX2, PSMB7, MAGEA4, IGF1R, TUT7, DHTKD1, TNFRSF11B, SCCPDH, NDUFA9, MANF, ZNF621, ZBTB18, RRAD, PCDHB16, MT1G, VWA5B2, TARBP2, NHEJ1, LMTK3, QSOX1, MCCC2, IL1R1, ACTN4, FUCA2, ERI3, ATF2, NQO2, EDEM2, KRT15, BLOC1S1, KLHDC3, PLK2, ZG16B, MAPKAPK5, OLFM3, FGD1, ZNF428, SLC25A3, PAX5, LRRK1, DAPL1, EPS8L2, IPMK, CLU, FKBP11, SOX9, IFT74, C2orf15, DCAF16, BRAP, COPS5, SETD1B, TBC1D8, CNTFR, CR2, CLDN3, DAD1, RHOC, COMP, GSTZ1, PPAT, SMIM30, CDKL1, ANKRD13B, GATA3, MSANTD7, DPYD, CCDC59, SCHIP1, PRPF18, SCN9A, ABCC4, CCDC74A, NPL, GMIP, SMARCD3, PANX2, GUCY1A1, PCDHB8, CDC14B, ADAM15, PPA2, CACNA2D2, P4HB, DDAH1, FNBP1, B4GALNT4, ELK3, RAB21, DOP1B, VSTM5, S1PR3, PLEKHO1, PGAP3, RAMP1, UBE2V2, TMEM102, SAP30, CISD1, MYRIP, BHLHE40, ECE2, DIDO1, SLTM, ITGA11, PEPD, EPHB3, PLAT, RFX5, BLVRA, APMAP, TMBIM4, COX16, VCF1, SOWAHC, LCP1, FEZ1, KIAA0040, ERRFI1, SLC16A7, B4GALNT1, SYT2, C1QL4, TBC1D30, POGLUT3, MYADML2, MAPDA, RAB34, FKBP4, MALSU1, PRR15L, GSPT2, MLF1, SCARA5, DLG4, UNC79, PGC, SPIN3, CAMKK2, IL20RA, FBRSL1, NREP, GIT2, LRRC75A, RYBP, MAP9, ENAH, MAPK9, FCGRT, POLE, ARL6IP5, COL4A5, FH, HACD2, GLB1L3, ATF7IP2, PPP1R3B, ABCG2, USP35, CRELD2, SYT17, GATD1, ZNF512, FOXO1, CORO1C, ERVMER34-1, NTMT1, CRABP2, RAB6B, DUS2, STARD10, NPNT, BEND4, CLXN, RYR1, TMEM171, IVD, FXYD6, RAB39A, METTL1, SELENOK, HAGHL, TTC9, MINDY3, SNCG, ADD3, SUMO1, FBN3, PDE8B, FAM221A, LRRC15, C1orf115, FAM184A, CYP1A1, RAB13, CUX2, PEX6, KIF12, DNM3, NCOA1, STMN3, SNAP25, ATN1, LAMTOR2, RELN, ECHDC2, KDELR3, SSTR1, HMOX1, GPR37, UBL5, ELOC, BCAM, POPDC3, CRELD1, PDK3, GLYCTK, GNPTG, RSU1, REPIN1, VAT1, PDIA6, ANXA1, XPO7, SNX22, DAZAP2, TOP1MT, NOTCH3, C9orf152, LIMD2, THUMPD2, TMEM185B, RPAP3, GRIN3A, IGFBP2, DHRS2, REXO2, PTPN2, SYNM, USP6NL, ANOS1, GDPD5, ZSWIM7, BAHCC1, HTATIP2, BCHE, MTHFD1L, TRIM5, TNFRSF11A, TOB1, ZBED4, FSIP1, C3orf18, TVP23B, TMX4, JAG1, SYTL2, TMEM132B, ZNF660, NIT2, TTC39A, G6PD, SMCO4, KDELR2, FIGNL2, ITM2B, ASPH, RPUSD1, TSPAN33, VSIG10L, CNNM1, GPR35, HNRNPUL1, CYP51A1, TCTN2, FLII, SEPTIN6, IQSEC2, CYP4F22, PRPH, ZNF274, PTPN11, SEMA4G, P2RY1, UROS, CXCL13, CLDN4, DNAJA2, TP73, STYX, S100A10, DPAGT1, P4HA2, TNFRSF10B, FAABTP, ATXN7L3B, EFNB3, C12orf43, VPS37D, PCDHB6, CCN1, NEFH, POMGNT1, RNF217, MFAP2, WDR7, PGM2L1, PTPN6, LNX1, INSIG1, SCARB2, THSD7A, S1PR2, SRRM3, MTA1, TRIM54, UNC45A, IFITM3, NECAP1, PIDD1, BDH2, CDR2L, LTBR, PCDH18, SH3BGRL, TXNRD1, UBAP1, PUS1, CD24, SLC35D4, PNISR, DNAJC3, LETMD1, NUDT16, ZNF134, TOX3, PTMS, PGCKA1, CPNE4, DIO2, SLC25A32, PAM, FERRY3, HNMT, TRPC1, TMEM170B, TRIM14, WDR12, LHX6, MAF, CCDC78, VCX3B, GPR162, GOLM1, FAM131A, MATCAP1, THBS1, TFF2, PACS1, RAN, WLS, PLS3, CA8, TUBB4A, PCOLCE, NBEA, MAPK4, ACAA2, IGFBPL1, CD83, PSMA3, PRRT2, ARL6IP4, CEP112, NUCB2, NAXE, HMGN2, CCND1, TMEM70, DLD, ELOVL5, APLN, EXTL2, DSG2, PLEKHA7, DNAJB2, EAF2, PHKA1, CDC73, CHRNB2, TMEM33, PABIR2, TCEAL9, LONP2, ZNF219, GALNT2, TRIM24, CPT1C, TMEM208, SPATA33, MYT1, VWA5A, LDLR, POLE4, FSCN1, XK, ZBED8L, KARS1, ARHGEF35, SHISA4, CHML, CD163L1, TMEM147, ZFP36L2, PLPP2, POLR2L, KATNAL1, PCNX3, ASB13, GIPC3, ARMCX3, USP36, PET100, SPINK2, BRI3BP, SCUBE2, ARMCX4, GLTP, CT45A10, SYTL5, MATCAP2, CDON, ZNRF2, CDH23, GPR158, LRRC8C, ME1, ITPRIPL1, ADCY6, ANGPTL4, COMMD3, SIPA1L2, GABRA1, ABHD15, WWP1, ENDOV, BSPRY, EFEMP1, IRX2, SENP1, VIM, DEGS1, BCORL1, SH3BP1, SSTR2, SLC39A8, GPX3, AIF1L, PITPNM2, ST3GAL4, MSX2, MORF4L2, PBX1, EID1, ATP1B1, PIAS1, S100A11, CCDC77, DHCR24, SUGT1, MAP1LC3B, SPSB1, LDLRAP1, ARL8A, ARL5B, GBGT1, S100P, INHBB, PLIN5, UNK, WIPF2, CNIH2, DEFB132, GOLIM4, AMZ2, AIMP2, ACADM, KLHL7, ARV1, HMGB2, NABP2

Column: 41388_2023_2604_MOESM12_ESM.xlsx-Table_3-Unnamed_7
Caption: and that GALNT7 is upregulated in prostate cancer cells in response to androgen stimulation [**1**]  Supplmentary Tables
Genes (1641): CCDC78, PNPLA2, CCND3, PGM2L1, RXYLT1, ANAPC15, KDELR3, ATP6V0B, FBLN7, ADCY6, REPIN1, TRPC1, RAN, PRPF18, RASA4B, TP73, ATF1, CDC14B, NR2C1, ANTXR1, TMEM145, OCLN, SCNN1A, GUCY1A1, SH3GLB1, MAN1A1, ATOSB, PPAT, PCDHB16, CD83, ARGLU1, NPR3, GSR, CNIH2, TRIM36, ATP1B1, IGF1R, FBN3, USO1, ARL6IP5, CDK5, PEBP1, CLIC5, RAB2A, FASTKD1, ITPRIPL1, C3orf18, KITLG, COMP, DNAJA2, SELENOP, MID1IP1, ME1, CROCC, ZNF148, SNAP25, LENG1, LIMS1, ZSWIM7, ENTREP2, TMEM106C, ZCCHC8, TCTN2, BNIP3, FAM234A, SDE2, TMEM170B, EPOR, HLA-DQB1, CAMK2N1, METTL25, SGCE, RAD50, SNRPN, ZNF853, ANAPC13, TMX4, CCND1, TRIM46, NPL, TUG1, COMMD3, FMNL3, ZNF428, ZNF695, TBC1D8, INHBA, TOP1MT, THBS1, FTL, CYP51A1, SLC26A1, FOXA1, KDELR2, GSTZ1, MT1G, DUSP2, DEDD2, NME4, FZD8, PCYOX1L, SOHLH2, PGD, P4HA2, PAM, ATF7IP, FAABTP, TMEM64, ADAMTS13, NECAP1, WWC2, SPIN3, RARB, BCAM, RASGRP2, TIMMDC1, SAC3D1, ITM2B, PFKP, DUSP14, VCX3A, HACD2, TXNIP, TNFRSF10D, DRAP1, TMEM70, LZTS3, MAPK9, ADAM15, IMPACT, BCHE, SMIM30, HMGN2, ATF6B, ACO1, VIPR1, TAF8, SPATS2L, CD24, CT45A10, HRAS, TTPA, DBNDD1, ECHDC1, EID1, BCORL1, ATG10, PSAP, CLSTN3, SNN, CEP112, SLC22A17, WDR41, KANK2, ZMYND15, ARL3, SCHIP1, APPL2, GALNT2, UTP20, TLE1, FAHD2B, ZG16B, CMPK1, PGC, NAP1L1, FOXJ2, CCN1, LRPPRC, UNC119B, KIF5A, EHMT2, RFXAP, ADRA2A, FAM43A, PDK4, UNC79, ARHGAP20, MGP, KLF7, NREP, TRA2B, GLRX2, MSX2, DYRK3, SCD, CACNA1H, GMEB2, SCCPDH, RAB43, RRAS, POLE4, CCDC25, OTUB2, TSPAN13, COX16, ECHDC2, C1GALT1, CADPS2, HNMT, NABP2, PLA2G4A, MYOF, S1PR2, QSOX1, RRAGD, KCNK1, PAFAH1B1, SMARCD1, UBL7, RELN, PAQR6, TRIM5, SOD2, SUDS3, ARV1, MSN, NAE1, TUBB4A, BAHCC1, WASHC3, CAMKK2, LRRK1, TRIB2, SLTM, NIPA1, VANGL2, BAIAP2L1, HNRNPA1, MTA1, KLF9, EXOSC6, ACSL4, ST3GAL4, TMEM18, JAG1, BET1L, CORO1C, ARL1, SLC38A6, MCF2L, CHID1, NDUFA9, CERS6, GDNF, COASY, PYGB, GALK2, KLHL7, HELZ2, PYROXD2, KICS2, TGFA, ELL2, GNAT2, TDG, PPP2R2C, GSTM3, NBEA, PODXL, GRIN1, HRK, CHML, PTCHD1, ZNRF2, SLC43A3, MPZL1, EXOC5, DNM1L, SV2A, SLC35F2, FKBP11, CYFIP2, TOMM5, TUBB3, PCED1A, SLC29A2, DDX39B, TARBP2, COL4A3, TMEM183A, RAB35, CMBL, TRIM13, TEX15, SCG3, KIF13B, IPMK, IGFBP5, EXT2, RAB6D, S100P, DEAF1, BLOC1S1, CST3, FUCA2, CCDC116, SPIN2B, RORC, MGAT3, IFIT5, TRMT10B, ZNF134, TLX2, KCNQ1, PRPH, ASPH, BCAR1, SRI, CREBL2, HLA-A, LIX1L, ESPN, FUCA1, TMEM98, VCF1, ADA, DGKG, RIDA, TPM4, TM2D2, VAT1, TRAPPC4, TSPAN33, RAB13, POMGNT1, HMGCL, KIF26A, RNF135, ENO2, SAP30, CYP4F22, MCOLN3, SURF4, PLEKHA7, AZGP1, CUX2, RGL3, FMO4, PIEZO1, S1PR3, DLG4, INHBB, GPR179, ITGA7, DPYD, DCAF16, PGLYRP2, GLYCTK, KATNAL1, MTMR2, FGD1, KIAA1191, TMED10, ATOH8, DIPK1A, KIF1A, ELOC, S100A11, RTBDN, DUS2, TMEM80, SDCBP, DERL3, RYBP, PGPEP1, TNFRSF21, RCBTB2, C12orf43, SRF, ADIPOR1, ARL8A, PPP1CC, ANXA7, FIGNL2, CPT1C, TNS3, TTLL3, PHF2, MAP3K5, SNRPF, FEZ1, HR, TBX3, SF3A2, USP28, BSPRY, CWF19L2, TMED3, TNS4, MCAM, LAMTOR2, SPATA33, TOB1, EPCAM, RFX5, DLD, DHRS2, CNTNAP2, GATA3, MAPK4, ITFG2, CGGBP1, ARL6IP4, FMC1, PRKACB, SSTR1, CRELD2, HSBP1L1, BRI3BP, RNH1, TIPARP, ILF3, ABHD15, PKD1, CDCP1, NCOA1, RALYL, OCEL1, DSC2, HDLBP, RAB27A, IRX2, CDK2AP1, DNAI3, MANF, REEP5, FH, BTD, SNX25, VPS37D, DDX59, LHFPL6, SMOC1, AP1S1, ZMAT3, PBX2, SUSD2, ABCC2, SMCO4, PDE10A, CLDN15, FAM216A, TOX3, DNASE1, NOTCH3, HLX, COL4A5, CXCL13, ANOS1, NFKB2, SMS, PRKD3, ATF7, FAM111B, MFSD6, MUC5AC, ACOT4, PAX5, COQ10A, BDH1, NUDT16, RHOBTB3, EPS8, TMEM198, MYADML2, CRISPLD1, SLC7A8, ARL5B, AIMP2, TMEM47, SMYD4, PCMTD1, PAN2, ING3, BAIAP3, BUD23, PLEKHA5, POPDC1, P4HB, CBR1, SCYL2, RUSC2, XPO7, ZFTA, RPAP3, PSMD9, ETFDH, TNFRSF10B, C1QL4, CNTFR, ADGRL2, PARPBP, SREBF1, NMNAT2, UBE2L6, GM2A, LRRC15, ETV1, ZNF629, DIO2, EPHA6, LHX6, SYTL5, HBA1, TMED7-TICAM2, ST14, GPR35, CRYZ, SNCG, SUMO1, CRHR1, DHTKD1, SOWAHC, TNFAIP3, IFT57, TRIM24, BICD1, CRYM, P3H1, SLC38A3, ELL3, ATG101, NAP1L2, PRMT6, SRRM4, RIC8A, TAF3, MCCC2, UNC45A, CHGB, SYNM, TMPO, PHLDB2, PLAA, NUDT19, SMG9, LGALSL, PRC1, MCL1, COL25A1, OCRL, LRATD1, PNRC1, BORCS5, TIMP3, STAM, MAPKAPK2, SRRM3, UPF2, BLVRA, SNRNP35, ELK3, GABRA1, FECH, VSIG10L, IFT74, SLC39A8, PLXNA1, CISD1, SLC26A4, LDLRAP1, MARVELD1, TTC9, TMED5, SSBP2, CTDSP2, DHCR24, HACD3, INMT, HACL1, CYP1B1, GALNT7, SCN9A, ADAM7, TMEM9, NDRG1, NOMO1, MORF4L2, ERVMER34-1, DNAJC3, DNAAF9, TUNAR, PABIR2, STAT6, GALK1, PXMP2, RBM17, TRNAU1AP, TAF1B, STARD10, STUB1, PHB2, CYP2U1, TSPOAP1, RAB30, KANK1, PLPP6, ERRFI1, RASSF3, GABRD, RNPEP, IDS, RER1, NEFL, GLS, PIDD1, TATDN1, FAM184A, GPER1, STK11IP, POGLUT3, POP1, PXN, DNAJC22, CRTC1, ACAD10, GOLIM4, PLPPR2, CCSER1, RNF149, CHRNA4, USP36, PPP1R3B, GHITM, CDKN1A, NTN1, ACSL1, APOE, LPCAT3, RIPK2, CDH23, MICU3, ACOT13, ZNG1A, HNRNPUL1, PDIA4, BRD3OS, PA2G4, CES2, SLC39A1, TMEM45B, C12orf57, TSPAN5, TIMELESS, CTSV, SLC50A1, EXOC7, GNPDA2, COL27A1, NUCB2, HENMT1, CA13, ZNF365, MAP1LC3B, NDUFAF1, ENHO, ARHGAP42, ANAPC7, RYR1, USP6NL, DNAL1, PCDHB6, SEMA6A, AP1M2, APBB1, RAB12, NUP210, MATCAP1, CFAP221, KIF12, SLC17A7, ACTB, ARPIN, GRAMD1A, ANGPTL4, C9orf152, GLRX, SIGIRR, TBPL1, MTHFD1L, SCARB1, TENM2, EDARADD, MYT1, LMAN1, TOR1AIP2, SCNN1D, GNPAT, GPR162, BEND4, WBP11, MRRF, SEPHS1, SFSWAP, ATP2B1, HTATIP2, SLC12A7, RAB3A, HNF1A, FAM162A, ZNF804A, ARHGAP6, EPS8L2, RAB21, TIFA, SLC37A1, RCAN2, TMEM200C, STC1, KRR1, NME1, SLC25A32, IFFO1, SYTL2, SWT1, PCYOX1, GLDC, GLA, IL6R, RANBP9, TTC39A, CTSZ, APOL2, AFG3L2, MAL2, TBX1, GIT2, GMIP, G6PD, MYRIP, GJA1, MYDGF, CCDC77, ECE2, SEMA6B, B4GALNT3, WNT7B, NUDT9, B4GALNT1, SOX11, PRRT2, SNRNP48, HSD3B7, CCDC80, ARHGEF26, PLCD1, CSGALNACT1, CYB5R1, SH3BP1, ANXA11, TBC1D20, PCF11, SLC41A1, MR1, ERO1B, TMEM169, ZNF347, CBLC, ATOX1, DEGS1, LMTK3, TMBIM4, YBX3, PLEKHA6, TRPS1, TFB2M, BTNL9, EXTL2, BTN3A2, BCL7A, MKNK2, PRAME, LIPG, HP1BP3, PKIB, CDK20, IGFBP2, GRM8, BMP2, CILP2, ACADM, TXNRD1, TFF2, MCFD2, CRABP2, UNK, DDX54, AIF1L, CTSL, GPRC5C, SUGT1, PWP1, DNPEP, DNAJB2, SLC25A22, FERRY3, KAT2B, ATF7IP2, MRS2, PALD1, SOCS2, KMT5A, NXPE3, DOK6, PPIC, C20orf96, SLC2A6, TEN1, PGAP4, SLC18B1, TMEM132B, MAP3K14, ADD3, KRT7, MTMR10, SYT2, UGDH, HBA2, RPUSD1, KIAA0408, ABCC4, SCUBE2, PLS1, RAB5B, CRIP1, TROAP, ANKRD13B, SYNGR1, NEIL2, PHRF1, AGRN, CA8, CHST10, ST3GAL1, CDK2, SPRYD4, MMAB, HSD17B8, KCNMA1, DBI, NENF, RNF8, MIPEP, SELENOW, FXYD6, NDUFV2, RRAD, SELENOM, ZNF274, GIPC3, TALDO1, PSMD13, ERP29, FSIP1, TRPV3, TMEM171, GOLM1, NIT2, PET100, ADIPOR2, UFC1, NKX3-1, SLC16A7, SCARB2, PLAUR, ASB13, FBXO17, DSTYK, MGAT5B, RAP1B, THSD7A, AIDA, PRAF2, ATP5PD, DHRS7, MZF1, ARF3, UBAP1, CDK5RAP2, CNNM3, PSMA2, ZSWIM8, THUMPD2, FKBP4, RHOD, PANX2, XK, SLC46A3, TCHP, KAT5, GATD1, NECTIN4, SNAI2, CD4, PDE8B, DKK1, ATXN7L3B, SIRT7, SFXN3, CPLX2, PBX1, SART3, TMEM185B, USP35, PGK1, SMARCA1, SMARCD3, TWF2, NIPSNAP2, B9D2, GDPD5, ZNF827, TCEAL9, PDZRN4, PAX1, HNRNPH3, TMED1, NAV1, DDT, HIF1A, TBCE, GLTP, BORCS7, MMP24, GAS2L3, REEP1, DDX47, CCNL1, CEP170, ATP5F1C, PLS3, CHRNA7, CLDN3, NFYA, CD163L1, GTPBP6, RASA4, PFKFB4, PGCKA1, PNISR, RTCA, RAB3IP, CYP1A2, FAM110B, CAMK2D, SLC2A13, C1orf115, PEX6, CPNE4, ARHGEF37, NKIRAS1, AK4, WLS, IL17RC, FAM131A, ID1, RO60, CCPG1, XKR5, MXRA7, CPLX1, PHKB, SYT17, MAGEA12, LRRC8C, ST6GALNAC6, LCP1, KIF5C, EAF2, SYPL2, EPDR1, NPTX1, SETBP1, SPPL3, TLN1, USF2, MDFIC, PTPN2, SLC66A3, TSPAN3, CLDN4, PRR15L, PRKAB1, SQSTM1, AMHR2, SPINK5, NPY, GTPBP8, NHEJ1, EFNA3, CACNA2D2, PDK3, CYP4F8, GGPS1, GPX8, THRA, LYPLA2, PRADC1, AGR2, SERPINE2, CDC73, POPDC3, MGST1, RND3, CCDC59, GALR2, ZBED8L, ATP5MC2, SLC35D4, TFCP2, COX6A1, CDC123, CRELD1, MCRIP1, SPTB, CTSB, CMTM8, DENND10, SHISA4, CLIC1, NUDT18, NEK8, NEBL, KLHDC3, CDON, INSIG1, PLEKHO1, GLS2, NDE1, HDAC8, LUM, SYT4, F2R, PCDHGC3, ENDOV, ETNK2, EGLN1, GSTA4, CNTRL, IRF6, CDR2L, NQO2, TMPRSS2, S100A10, TMEM208, IQSEC2, GRIN3A, GLB1L, CADM2, C8orf82, DNM3, SERPINI1, MAPDA, ARMCX3, ZBED4, RGS9, SFMBT2, ALPL, TVP23B, RGS2, NQO1, AKAP12, MAP4K2, CHEK1, SDCCAG8, TFDP2, SOX9, SH3YL1, CD99, MYORG, ADAP2, TULP3, CCN2, PGM2, ASCC1, FSTL1, LPL, ZCCHC24, NIPAL1, BPGM, MT2A, CRACR2B, SLIT2, KRT19, ARMCX4, MFAP2, CSPG5, VIM, ACSF2, CIAO2B, BLVRB, PGAM5, EPC1, MLF1, MYL9, DEFB132, TEX19, SRXN1, SPSB1, COLEC12, AMOT, COL2A1, PSTK, EFEMP1, SOD1, CBR4, RPP38, ATR, PHKA1, ZNF287, RAMP1, NRROS, PDIA6, SARAF, WDR54, SENP1, TBC1D16, COPS5, PIGM, TNFRSF11A, EFNA4, DAZAP2, GPR161, SSR3, KCNT1, SLC35F1, NLRP1, STK39, FAM131C, TRMT5, MITF, C2orf15, PTPN11, GNPTG, PLEKHH1, UBE2K, TMEM33, MAGEA4, ACAA2, BEND3, PDHX, PAPSS1, SACK1G, CDKL1, PRELID3A, CSRNP2, LRRC56, DSG2, HAGHL, PLAT, STMN3, KLC3, RASIP1, LRRN1, FA2H, ZNF664, LONRF3, EMX1, CFAP300, PDIA3, ENAH, KRT15, SPRY2, PSMB7, CCT3, PACS1, DACT3, NAGA, SPOCK2, ADGRD1, SEC22C, RPP25, MAP7D1, FBRSL1, BANP, POLE, TUT7, CHRNB2, MDGA1, SUV39H2, POU3F2, DESI2, CBLL1, TES, FAM221A, MRPL11, TRIM14, F8, SNX22, FYRD1, IVD, ZFY, MAN2A2, ZNF219, AMZ2, PCDHB10, OLFM3, DAPL1, VPS16, TBC1D1, PPME1, KHDRBS2, SCLT1, FNBP1, KCNMB4, GRPR, DOC2B, SURF1, SNX14, MRPS6, KDM4A, SIPA1L2, PITPNM1, ABCA3, PLXND1, DTNA, EEPD1, LETMD1, MICA, SACK1H, PLIN4, FLII, RACGAP1, RABGAP1, SLC24A4, PPA2, FSCN1, USP43, CDH12, CRACD, LRP10, NOTUM, APMAP, EDEM2, TUBA1B, TMEM178B, PLIN5, EPB41L2, TMEM102, RGS14, COL6A1, PSMC2, VMA21, SEMA4G, RAP1GDS1, ARMC5, FAM47E-STBD1, FAM89A, ZFP36L2, ENC1, NFYB, HERPUD1, VSIG10, ZUP1, ZNF621, TNFRSF11B, FOXO1, MALSU1, MGST3, PCDH18, LGALS1, CDK8, IFI30, JRK, NPM1, ABCG2, SARNP, PITPNM2, UBB, PLK2, SLITRK5, AGAP2, APOLD1, U2AF2, B4GALNT4, CSNK1A1, ZNF169, MAX, PRKCD, PRDX1, PLA2G7, DIDO1, DCTPP1, FBLIM1, DPEP3, APEH, MALT1, SMAGP, PHF6, SRSF9, TUBA4A, FMC1-LUC7L2, WWP1, SGCB, ETV6, HLA-E, PCNX3, NDUFA12, CCNJ, NIPSNAP1, COX15, VSTM5, EPOP, DGAT2, NACA, ATP2A2, SUSD3, ARL6, CHRM1, MT1E, ZNF583, GABPB1, ESPL1, KBTBD11, TMT1A, PABPC4L, REXO2, KLF13, ZNF362, KIAA0040, MTCH1, MC1R, RAB11FIP5, PCDHB8, DUSP8, IL1R1, BRAP, SYCE1L, BMI1, DYNLT3, SYDE2, NKAPD1, SMIM10L1, PSMA3, CLU, KCNC3, VWA5A, EPHB3, NEFH, STYX, ACTRT3, ITGA11, VAMP1, FXR1, LXN, LTBR, PPP2R1B, IFI27L1, SPIN4, RAB39A, PPP1R1B, TBC1D30, GTF2H2, PTPN6, RAB34, BBS10, NAB2, VCX3B, CNNM1, HYOU1, KLK4, CDK4, GPX3, IARS2, ARSK, KLHL42, CEP19, SLC25A3, STOX1, PAQR7, ELOVL5, GCNT1, KRT18, NTPCR, METTL1, MAPK10, PPTC7, PGGHG, SLC7A5, SETD1B, LANCL3, PIP4K2C, ZNF384, NR4A3, ZNF280A, RBM19, CPT2, ZNF26, GPR37, APLP1, MRPL54, PPP1R15B, PLPP2, GLB1L3, MBOAT2, LDLR, ZNF124, GTF2H2C, RILPL1, PARM1, CYSTM1, ACTN4, NBPF1, ARHGEF35, PLA2G3, ZNF618, BHLHE40, ERI3, KCNJ3, MYH15, GLB1L2, WDR3, NPNT, PGAP1, WNT8B, ACKR3, PTRHD1, LYPLAL1, FTH1, CR2, PAQR8, MAF, DOP1B, NFKBIZ, GPN3, HMGB2, CPN2, PRR36, UBE2V2, FSCN2, TMX2, MATCAP2, ESD, GABARAPL1, ELOVL2, DIPK2A, C2CD5, CCDC74A, SYT12, CPT1A, ZNF446, LITAF, BPNT1, DOCK1, PLTP, DDAH1, CLSTN1, GCLC, IGFBPL1, ZNF436, TNFSF15, MAP9, PSD, GGT1, LRSAM1, STOML2, WIPF2, PSENEN, CPAMD8, TOLLIP, EIF4EBP2, PTPRB, ME2, ACBD7, PTER, VAMP8, TSKU, SEMA4A, SLC11A2, LONP2, NAT14, PEPD, SELENOK, MINDY3, EFNB3, LNX1, DNAJC1, SCRT1, PTMS, RAI14, MMP11, FOXA2, IL20RA, KHNYN, BDH2, FBXW8, BRINP1, CMTM4, CCT4, SOX8, BTN2A2, RHOC, CHTF18, GYG1, RCN1, NWD2, SSTR2, ZNF512, SCAF11, LCA5, GPR158, IQCB1, GBGT1, ZBTB18, ARHGEF3, CLGN, HBP1, DUSP6, MPZL3, NMB, TIAM1, LEPR, RAB6B, TRIM54, PDGFRA, ANXA1, NAXE, RNF217, TSPAN12, RNF122, RAI2, GOLGA3, GABARAP, CS, VWA5B2, TRAFD1, LRRC37A2, PCOLCE, ECI2, DPYSL3, NUDT4, HLA-C, ZMYM1, PLCXD2, SLC1A3, UROS, MDGA2, DAD1, ATN1, CTSC, VIL1, TMBIM1, DPAGT1, CLXN, KLK3, PCDHA1, CARNS1, FGFR1OP2, PSMB4, NHSL3, UBL5, SEH1L, SYTL3, TJP1, ATF2, FOLH1, SPINK2, SRSF5, ARHGEF5, TMT1B, TBL1X, ZNF660, CCNH, RBM39, GSPT2, POLR2L, WDR12, PRICKLE1, CTSD, VARS2, PGAP3, HBE1, GGH, KARS1, LIMD2, IGSF3, RALGDS, JADE2, PRELID3B, SPARCL1, UNC5A, MRPL51, MPC1, PCBP2, RBMS1, GSTK1, TMEM147, ADAM9, AP2A2, P2RY1, LRRC75A, FCGRT, BMP7, ENOSF1, TMEM200B, RPLP2, NTMT1, WDR7, LAMC3, POMP, TPPP, ANXA6, TGFBR2, DMC1, MAPKAPK5, LYRM2, EFR3A, NPM2, ZNF711, XAGE1B, NELL2, IFITM3, ASRGL1, APLN, YTHDF3, CYP1A1, NRCAM, SCARA5, PRDX5, DDX11, TDRD6, RPL41, RSU1, RBMX, SH3BGRL, CNOT2, GNG13, PUS1, PIAS1, PRSS50, GFPT1, PIGP, DCTN2, SLC25A24, SOX4, CREB3L4, HMOX1, MRPL49, LIN7A, FZD5

Column: 41388_2023_2604_MOESM12_ESM.xlsx-Table_5-Supplementary_Table_4_Shot_gun_proteomics_data_from_DU145_cells_with_upregulated_GALNT7
Caption: and that GALNT7 is upregulated in prostate cancer cells in response to androgen stimulation [**1**]  Supplmentary Tables
Genes (247): PPP2CA, LDHA, CAPG, RBBP7, ALDH3A2, CYFIP2, PURB, RBM10, HARS1, TMEM132A, NARS2, GFM1, EZR, UQCRB, CCDC80, ATP1B1, AP3D1, NLGN1, PRKACA, RPA1, NDUFS5, ABCE1, MYO1C, PA2G4, PRDX2, ADRM1, ZFR, PRPS1L1, APEX1, MMS19, RPL18A, SCOC, HARS2, ATP6AP2, ACADM, STMN2, SRP19, NUP93, NDUFS3, TFPI, CLDN3, RNF6, KRT6B, GNG12, C6orf132, NEMF, YKT6, TSG101, C1orf116, CNPY2, RCOR3, MAP2K1, RPS7, SH2D5, MAP4, EDIL3, MYEF2, SNRNP200, PRKDC, RBM25, ERH, DYNC1LI2, COQ9, GPS1, YWHAE, PRCP, GALNT7, PON2, LPP, NUP210, TINAGL1, IK, NUP50, AKR1B1, C19orf33, KRT2, PTGR1, ZNF622, GLRX5, SAAL1, ARL6IP5, PLEKHG4B, CCDC51, CETN2, PPP1R3A, ANXA5, SERPINA1, PSMC2, PKM, CALU, CSTF2T, ANKRD52, LMAN1, SSR1, KHDRBS1, PNO1, NUDCD1, CIZ1, EIF4G1, RPS15, SLC1A5, SNRPD1, DBT, TNPO1, TPP1, KRT9, MALL, ENAH, PABPC3, RAB18, TRAM1, KHSRP, UBE2N, ZC3H18, STIP1, CPSF2, PPP1R2B, TPI1, FRY, NRP1, ELOC, TST, NECTIN2, RAB21, THADA, TRMT112, ADAR, ACAA2, MRPL18, GAS6, KRT10, TIMMDC1, NOLC1, IQGAP1, DOCK10, MMP1, AP1S1, CRYL1, PITRM1, C4A, DDAH1, PPP1R12A, DNTTIP2, CKAP5, HNRNPR, HTATSF1, QDPR, CTTN, TPM2, TIA1, CERS2, PLAA, SORD, SLTM, PGK1, KDM2A, ARL6IP4, CTBP1, H2BC15, GSTT1, CBFB, UBR2, CDC37, PFKP, ATP5F1A, LPCAT3, PCIF1, AKAP12, HSP90AA1, MEPCE, LSM3, PLXNB2, APRT, SH3TC2, ALDOA, MVD, NOP14, SLC29A1, RRAS2, EIF3G, TRIP12, MDK, HSF1, GNB2, REEP5, VCPIP1, CES4A, HACD3, KRTCAP2, TMEM63B, MACROH2A1, PWP2, GAPDH, FSTL1, CCDC50, RPL8, CDC42SE2, YWHAZ, PPP6R3, TRIR, NUP205, FAHD1, PDCD6, HSPA9, DDB1, SMPDL3B, KRT1, GART, MBD3, HMOX2, DAP3, LAMA3, FH, RDX, RNH1, VARS2, MRC2, AARS1, EIF2S2, RGPD1, TACSTD2, UBA6, PCNA, USP39, PFN2, DPYSL4, GNAS, ILF2, PARK7, LONP1, SERPINH1, CLPP, RAB3D, HYPK, KRT8, NOP56, UCHL5, CMBL, DDX39B, CDH3, CSNK2B, CHTOP, MAZ, DHRS7, COG1, SCD, DNAJC3
